Source: Rummagene, which extracts columns of genes from supplementary tables. Genes are given as human symbols even where the study used another organism, and not in the table's order.

Genes (11): BBS9, C2, C3, C4A, C5, C6, C7, C9, PLAC8, SUPT20H, TBL1XR1
Column: antioxidants-12-02121.nxml--Bioactive
Caption: of the product shelf life (Figure 1, Figure 2, Figure 3 and Figure 4, **Table 2**)  Individual composition of bioactive components (% dry basis, n = 2) from different commercial green tea extracts (C1–C22) analyzed via HPLC–DAD after 23 months of storage timeRT (min)C1C2C3C4C5C6C7C8C9C13C14C15C16C17C18C19C20C21C22

Paper: PMC10740512
